Paper: PMC6094903
Gene lists read by software from the paper's tables and supplementary files (Rummagene). Names were converted to human gene symbols, whatever the organism studied; row order is not kept.

Column: 13058_2018_1024_MOESM1_ESM.xls-DCIS_com_iFGFR1_NOAP-VS-DCIS_co-Unnamed_10
Caption: To identify the genes regulated by the iFGFR**1**  Differentially expressed genes identified in DCIS-iFGFR1 cells treated with AP20187 or vehicle for 3 h. (XLS 365 kb)
Genes (526): ZBTB10 CXCL10 KIF24 TUT1 SOD2 TRERF1 ZNF618 SATB1 PIM1 DEPP1 ZSWIM4 TBKBP1 PRICKLE2 NOS1AP PLK3 EHD1 RASSF6 SLC22A15 RBM14-RBM4 VIPR1 ADM2 TNFAIP1 LRRC61 FAM20C INHBA TM4SF1 SEMA6A FZD1 SFN GDF15 FOS ANKRD33B ZMYND15 RELT ZNF436 JCAD CBX4 LMO7 TWIST1 WTIP ITGA2 JMJD7-PLA2G4B PPP1R3D PPP1R9B ZSCAN30 FOXQ1 OCLN BLZF1 RIPK4 MEX3A ACTG2 TPM4 HOXA7 KLF6 HOXB3 DDIT3 KRT17 HTR1D SUOX VEPH1 RUSC2 IPMK OXLD1 ORAI3 TUBB2A E2F5 ZSWIM6 LY75-CD302 LRIG3 PLEKHA5 CCN1 ETV5 KRT80 FOXI1 THSD1 FOSB CXCL2 GPR75 GRB7 SEMA7A SCN8A VLDLR PALMD PEAR1 SERPINE1 ADAMTS6 GRAMD2A SAMD4A C21orf58 OVOL1 MEIS1 MTPN CTAGE15 SMAD3 ZNF480 HMGCS1 FZD2 PRKCQ MYL9 TBX19 FBXO32 RASSF1 DENND2C SPRR2D SNX15 EZR RBM43 FOXA1 MITF NFKB2 SOSTDC1 POLG2 PLAUR MR1 TJP1 USP30 EYA1 VWA5B2 PHF21A PTX3 CCDC121 SDC4 IFFO2 LPAR6 PECAM1 EDN1 TTLL3 TNFRSF12A CTF1 ARRDC4 GPX8 CXCL17 C10orf67 WBP1 CAVIN2 ANKRD34A TOB1 HDAC9 MAOA PATZ1 TMEM217 PCDH7 SPATA7 KLHL24 CX3CL1 SSH2 HOXA3 ZNF362 RAB20 GBP1 MYO18A ANKRD1 SYNGAP1 SPRR2A NLGN4X DCP1B INO80B ETS1 SULT1A3 PXDC1 KRTAP2-3 WNT9A SRCIN1 MECOM C1orf116 ZNF821 CXCL3 USP2 ARAP2 DDIT4 SDCBP2 CCDC77 TRIM46 RGS20 SLITRK4 NR1H3 TSHZ2 HMOX1 FAM13A CARF PDE7A MLYCD KMT5C EPPK1 TMEM158 CLCF1 GPRC5C GJB3 IGFBP3 GRAMD2B LIPH DAGLA C9orf152 ADGRF4 NRG2 RORC NAV3 DNAH5 NHS DHRS3 ID4 TACSTD2 PEDS1-UBE2V1 PGPEP1 GRHL2 IL24 PPFIBP2 KCTD18 LBH TXNRD1 RASSF9 PAQR7 CCDC71L PDLIM5 LIPG TPM1 ARID4A PRTG BACH2 METRNL SGMS2 F2RL1 CORO7-PAM16 TRPV3 NRG1 RHOBTB2 MACC1 PADI1 RPS10-NUDT3 IQCJ-SCHIP1 MEIS2 NIPAL1 KRT75 TNS2 ADORA1 PYURF IFT38 ITPKB GPHRB PRR15L JDP2 TSC22D3 ARMCX5-GPRASP2 HEXIM2 WNT5A RDH10 ZBTB47 SMTN SOWAHC GASK1B TUBB3 TRIM68 SLC16A14 IL4R SPSB1 RCOR2 PPT2 SERPINB2 SHOX2 PMEPA1 BCL6 ZNF184 SERPINB8 CTSV FAM78A CBX8 SLC20A2 C3orf52 FOXC1 LEMD1 ST3GAL1 NUPR1 HCN3 DUSP8 NCKAP5L ITPKC TUBE1 BRD3 SPOCD1 VAV3 DOK1 PIK3R3 ZNF608 PTPRE EFNA4 KBTBD6 PCDHA10 RELB BCL11A CYP2U1 HOXC6 KRT6A AKAP12 TGFB2 SLC26A11 ELAC1 FERMT2 ZNF750 BMP2 IGIP TLR5 OSR1 MMP1 NDC80 SPRY1 MBLAC2 LATS2 DISP1 HSPBAP1 SULT1A4 DAPK3 EGR3 PDGFB HS3ST2 RGS3 PXK ID3 PLSCR4 CRACD GLUL STC2 CXCL8 LRRC4 EPN3 RAB43 IRF1 CBS EGR2 CLDN1 JADE1 FOSL1 RAD52 DUSP14 TFCP2L1 KRT16 RBBP8NL FSTL3 BIRC3 VGLL3 ZFAND2A FGF1 LRRC37A SCNN1G JADE2 SERPINA5 GADD45A SLC2A11 MYLIP SLC46A3 BTN3A1 GJB4 ARK2C EGR1 BCL2A1 GEM CREB5 L3MBTL3 NR4A1 SPRR1A ADM POU2F3 SYNE1 SPHK1 PCED1B PLD1 SETBP1 TMCC3 ITGBL1 KRT6C CYP4F11 GBP3 PPM1K LZTS1 GJB2 GBP2 ITPRID1 IRAK2 CLDN16 FAM184A S1PR3 HES1 TMEM144 FAM217B FZD8 BAIAP2 LAMC2 NAV1 TNFRSF19 CD24 SPRR1B ZNF462 ATF7IP2 AVPI1 MVB12B SCHIP1 NHLRC3 KBTBD7 OSBPL7 LCP1 CHKB INHBE THBS1 MFSD2A DZIP1L KLHL26 CEMIP RAB26 ADAMTS15 SERTAD1 PEA15 ZNF232 GLIPR1 PRUNE1 ANKRD44 BOLA2B CORO2B BLNK CCL20 SRGAP3 PLCL2 CHAC1 SH3RF1 GPRASP2 SYCP2 TRIM16 PDLIM7 CASTOR1 TNFAIP3 SCEL RGS2 DHRS13 PADI3 SMC1B MAP3K14 C1orf226 DAPP1 FGF14 CPA4 KRT23 MBNL2 MYPN JMY LRRC75B KIF21B LAMB3 TRPS1 KLHL21 NRG4 MYB GABPB1 DYNC2I1 CMTM3 PSPH LGALSL SFMBT2 SLC30A1 FHDC1 GOLGA8O GFPT2 HOXA4 B3GNT9 CDK5R1 PCDHGC5 TSKU RAPGEF3 PTCH1 RTKN2 APOBEC3B NUMBL MDP1 ESRRG FRAT2 GNE ANKRA2 INSIG1 TAGLN ISL2 CAMK2G RAB3A TLNRD1 TUBG2 TRANK1 CDK18 FHL2 IL7R PRR3 ZNF251 FST RHOB TET1 CEP120 F3 SESN2 ALDH3B2 ZNF446 ASB13 PLLP ZNF365 DKK1 NOL4L PEX11A DNAL4 TTBK2 TLR1 RIBC2 PPARGC1A IL1RN TUFT1 TGM4 MICOS10-NBL1 PLEKHG1 GPR87 SEMA4A EHF ARL4D ELF3 OTUB2 AP5B1 PIK3R1 KLF7 ARHGAP25 OSGIN1 FGFRL1 VCL ENPP5 TGFBR3

Column: 13058_2018_1024_MOESM3_ESM.xls-DCIS_com_iFGFR1_STAP-VS-DCIS_co-Unnamed_10
Caption: analyses with nine RNA samples prepared from DCIS-iFGFR1 cells treated with vehicle (n = **3**)  Differentially expressed genes identified in DCIS-iFGFR1 cells treated with AP20187 for 16 or 3 h (XLS 259 kb)
Genes (359): KCTD4 CCDC77 TLR1 DIO2 CHI3L1 PCDH7 TMT1B GREB1L SGPP2 KITLG HOXA1 MAP3K14 PAQR7 RASSF9 MICAL1 THBS1 OVOL2 SMC1B GPSM1 SEPSECS HOXC6 LANCL2 ITPKC CCDC15 FRMD3 SULT1E1 TP53INP1 NOX5 VSIG10 MYLK VEGFC ROBO4 LRFN3 COXFA4L2 SLC37A2 ETS1 MBNL2 TNFAIP6 EVI2B TXNRD1 TMED7-TICAM2 ELF3 BIK MTSS1 SLC1A1 LBH SLC16A14 HMOX1 ITGA1 RTL10 SLC35F3 ZNF365 BLNK CD36 TGFB2 AMH ADAM19 DISP1 TMEM217 TTC33 ASAH2 BANP BTBD19 MME KBTBD6 TNIK HCN3 FYB1 ARK2C SPOCD1 MYH15 JADE1 ZSWIM6 ZFHX3 EPHB6 CAMK2B OSGIN1 CEACAM1 RELB HS3ST3A1 ANKRD1 EZR ACSS1 PLEKHG1 VCL ALS2CL ZMYND15 RDH10 TNFAIP3 NBPF11 DAB2 HS3ST2 C1orf226 RYR2 ANPEP FOXC1 STEAP1 SNPH CLCF1 NUMBL MMP10 PERM1 ANKS6 SCHIP1 MBOAT1 EGR1 SPRR2D CXXC5 MAB21L4 ANKRD44 OSBPL7 ARL4D ITPKB PPAN-P2RY11 IFITM10 ID1 BACH2 LIPH SYNPO2 OSBP2 MECOM ECM1 DGKG AVPI1 JCAD RUMY1 SOX15 SLC22A15 SRF SERTAD1 MAP2 OCLN IBA57 RASSF5 PXDC1 GBP1 C21orf58 STPG1 TEF MICOS10-NBL1 HOXA3 PRICKLE2 EFNA4 ID3 STARD8 PHF21A HSPA1A PRUNE1 PEDS1-UBE2V1 EID3 GRAMD2B FHDC1 IPMK CCDC71L SAMTOR GRB7 VGLL3 PRTG USP11 OTUB2 SACK1A RASSF6 AHNAK2 FGF14 CX3CL1 ARPIN-AP3S2 SGMS2 PGPEP1 ZNF26 ID2 LRRC4 SH2D2A SERPINB2 FERMT2 GRHL3 ARMCX5-GPRASP2 MACC1 GUCY1A2 SLC12A7 CYP4F11 RHOBTB1 FST SFMBT2 UBALD1 DNER SEMA6A NCF2 BOLA2B TTLL3 PRKCQ IL13RA2 SUFU ASB3 ARID3A SPSB1 MVP SRGAP3 KRT14 CYB5R2 NIPAL1 ADM SDC4 PI15 BCL2 CD70 FRMD5 AARD FGF1 SNX15 ZSCAN30 TP53INP2 IL1RAP NGFR PIM1 SP6 HSPE1-MOB4 GPR75 PAQR6 ANKRD33B FANCM DAPP1 ZNF70 NCKAP5L SERPINB1 TM4SF19 PLD5 ETV6 PYURF NT5E PTGES HTR7 GABPB1 CD68 A4GALT ZNF750 ANTXR2 THAP10 ENPP5 ISL1 FAM184A PTPRE SLC16A13 MEX3A EDN2 GCLM PRR15L VLDLR SLFN11 PCDH1 RPL17-C18orf32 PADI1 PRDM8 TUT1 GPR87 PLEKHA6 DUSP14 CHST11 KLHL26 USP43 SCNN1G TWIST1 WNT7A PITPNC1 NDC80 KCTD14 TMT1A FHL2 PAPSS2 STAC2 KSR2 NAV1 DHRS9 ADCY7 CAVIN2 GTF2H2 CORO7-PAM16 DUSP8 AGR2 SHOX2 AZGP1 CEACAM6 C3orf52 MTCL1 DENND2C TUBB2B DHRS3 CP A2ML1 KRTAP2-3 TMEM45A KLF12 FSBP KRT23 LRRC61 PLA2G4B MLPH AOX1 ANKRD34A TLR6 CSF3 HP SAMD4A SPDEF S1PR3 PTPRH C18orf54 MYBPC1 ISG20 L1CAM NEXN VWA5B2 PPM1K IFFO2 BCL11A GBP2 GLIPR1 SERPINB3 CXCL10 F3 ILDR2 CEP120 EPPK1 METRNL SERPINB8 EDN1 PGAP4 MICB SETBP1 CYP26B1 RAD52 CYP1B1 L3MBTL3 CLDN1 PPP1R3D CAPN6 CCN1 TRERF1 HEMK1 CREB5 RAB40B ZSWIM4 NRP2 FOSL2 TRMT1L OVOL1 UBALD2 ITGA5 SLC30A1 RAB43 SERPINE2 SYN3 SLC20A2 PLAT GPRASP2 TACSTD2 PCDHGA9 HOXB3 GPR75-ASB3 MEIS2

Column: 13058_2018_1024_MOESM2_ESM.xls-DCIS_com_iFGFR1_NOAP-VS-DCIS_co-Unnamed_10
Caption: with nine RNA samples prepared from DCIS-iFGFR1 cells treated with vehicle (n = 3), AP**2**  Differentially expressed genes identified in DCIS-iFGFR1 cells treated with AP20187 or vehicle for 16 h. (XLS 273 kb)
Genes (371): NLGN4X SYNGR1 LXN TNS4 EVI5L DHRS9 BCAS3 RHOF ZNF566 FYB1 ZNF608 ZNF165 LETM2 ADM2 ACSF2 SULT1E1 GRAMD2A L1CAM LYPD3 TMT1A PDK4 SLC2A9 ATF3 MYB SLC26A2 PPARGC1A CXCL8 CA9 AKR1C3 ATP6V1B1 RBBP8NL VIPR1 SMTN PBX1 EVI2B ITGA2 MMP10 TMEM154 RBM14-RBM4 PLA2R1 PALMD IL13RA2 KCNQ3 C8orf44-SGK3 SH3TC2 NRG2 EGR2 AOX1 COXFA4L2 PACSIN1 SHISA3 ARL4D CYP4Z1 KRT17 SLC16A2 NEXN TRPV3 KIF21B IL1A MFSD2A SEMA6B TUBB3 MITF IRS1 S100A4 SULT1A4 SELENBP1 LAMC2 PDGFB VCAN JDP2 GRHL3 FSBP FN1 IL24 TBX3 ZBED2 TMED7-TICAM2 CAVIN3 MAP2K6 SEMA4A RAB26 FOXQ1 TMEM158 SPDEF TSHZ2 ADAMTS6 SPRR1B PLEKHB1 SERPINB5 SESN3 BMP2 UPP1 SH2D2A SHISA2 SOCS3 CXCL3 TLR4 CTSV CEMIP LCP1 SPTBN5 SERPINB1 IL1B ART3 BIK FAIM2 TP53INP1 SERPINB2 VEGFC NAV3 SRCIN1 COL6A3 MT1X ECM1 ATP2B4 NNMT DKK1 RORC A4GALT SERPINB4 HMGCS1 ZSCAN31 DCBLD2 HES1 SEMA7A ATP8A1 GJB4 TGM2 CYP1B1 TEF ISG20 FGD6 RYR2 TSC22D3 CD68 PEAR1 AKR1C2 SAMD4A SLC43A2 ST3GAL5 ROBO4 CX3CL1 EHF SYN3 AHNAK2 HSPA1A ARHGAP25 ID2 FOSL1 PLLP AGR2 ALDH3B2 FOS KRT14 ZNF362 RASSF1 TSPYL2 LAMA3 ITGA5 S100A9 RCOR2 TNFAIP3 CTH CENPI DEPP1 CLCF1 SLC26A11 BOC SERPINE1 PRLR NXPH4 CCNA1 DOCK10 OSBP2 CORO2B TYMP FERMT1 CASP14 SPRR2D IRX5 IFITM10 GPRC5C SSBP3 GPHRB GGT6 MYH15 CCBE1 FOXI1 SH2D5 AARD NT5E SERPINB3 STAC2 F3 SPRR1A MYLIP TMEM45A PPP4R4 PLAT CD36 TJP3 MICB SULT1A3 SHROOM2 LRP1B SESN2 CBS ARHGEF19 LPAR6 PAQR5 TAGLN MISP NUPR1 CHAC1 NRG1 PHGDH IRX6 SDCBP2 CXCL2 VAV3 SPRR2A LZTS1 CEACAM6 MYLK CEACAM1 AKAP12 PI3 GPR39 IMPA2 DLC1 FSTL3 CSF2 KIAA1549L PTHLH MUC5B SCEL STC2 CASTOR1 LRRC8C SREBF1 FOSB CP IL32 NR4A1 WNT9A FRY NCOA7 CAMK2B MMP1 PMEPA1 SERPINE2 NRP2 KLK10 CHST11 PLD5 WTIP CYB5R2 ENOX1 ADAM19 GREB1L TNFRSF19 MYBPC1 C9orf152 ZFAND2A FAT2 PIM1 FBXO32 PECAM1 LY75-CD302 INHBA IRX3 ALS2CL ACVR2A LRIG1 THSD1 PER2 GBP2 FAP AZGP1 TBC1D3F KIF9 NTRK2 FGFRL1 TUBB2A TSPAN5 FREM2 EGR3 LEMD1 CAPN6 RPS10-NUDT3 ETS1 CD274 BMAL2 BCL6 PDK2 GABRP PPAN-P2RY11 IL7R TMPRSS13 PPP1R1B KRT6A KLF7 EFHD1 CDA GPRC5A GDF15 ACP7 CEBPD SERPINB7 MTPN FAM47E-STBD1 RARRES1 CCDC106 CRYBG2 ITPRID1 CAPS PIK3R1 BBC3 SLC9A2 KRT16 GLUL DNER HSPA1B PIK3R3 GJB3 ETV6 NINJ1 KRT6C PTPRH SLC6A9 IL1RN GBP3 SERPINA5 UNC13D MME NGFR MYO18A PAQR6 NCAM1 IRX1 HP RNASE7 TMCC3 PKIB SOSTDC1 MAMDC2 NRTN EPHB6 KLHL13 TM4SF19 A2ML1 NOX5 PLAU PDLIM7 CD55 GUCY1A2 LIPG SLC27A1 CLCA2 GPT2 LAMB3 HRH1 RGS2 S1PR3 CA11 ZNF358 ANXA3 PADI3 SH3PXD2B SPHK1
